Source: Rummagene, which extracts columns of genes from supplementary tables. Genes are given as human symbols even where the study used another organism, and not in the table's order.

Genes (2313): TIMM13, KLF13, SLK, RHOB, MXI1, C6orf62, FCGR1A, SLC7A11, STX3, TALDO1, VMP1, PHF3, PPP2R5C, DDX60L, ATP10A, HMGN3, IER5L, CEBPD, ELL2, VAPA, PAG1, CD59, CERT1, SSRP1, EIF2AK3, TAOK3, PIK3AP1, TBC1D15, UBN1, TUT7, VPS13B, PITPNB, TMEM117, SLC15A4, FTL, WIPF1, ATF7IP, HIVEP3, ST3GAL1, ANKH, SETX, RAB3GAP2, CTSB, MRPS16, HNRNPC, PTK2B, ANKRD33B, RELCH, MAF, ESYT2, CDYL, FBXL18, KMT2A, LILRB2, FTH1, RASA1, CSNK1D, LCP2, ANKRD17, SAT1, PATL2, CD300E, SNX14, COMT, MT-ND1, SEMA4D, FNIP1, APOC2, DCXR, CAMLG, CEP350, VOPP1, HSPA6, SRSF11, VPS26A, XRN1, PHF20L1, EREG, BID, DCUN1D2, RFTN1, AKIRIN1, SLC12A6, LYST, TAOK1, NSD3, ADD3, SNN, PJA2, RPS2, CDKL5, ACTR2, RAB11FIP2, PTTG1IP, ATXN7, TCN2, RAB3GAP1, GAR1, WARS1, RAP1A, PDE4C, GTPBP1, NDUFA6, MARCKSL1, NOTCH2, GGNBP2, INHBA, ARPP19, SOD2, YTHDC1, TOMM40, NT5C3A, CHSY1, DYRK1A, THBS1, CD48, ATP5F1C, RFX3, SPPL3, CYB5R4, CDK12, RAP1GAP2, COMMD10, EMILIN2, CDADC1, ZFP36L2, SPTLC2, NFKB1, GOLGB1, CMTM3, DOCK4, MYO1F, SREBF2, SESN2, OGFRL1, MX2, SLAIN2, TMEM41B, MCTP2, TRIP12, SSB, LCLAT1, LARGE1, CYRIB, B4GALT1, GNAI2, MRPS35, ZMYND11, MAPK1IP1L, TLE3, DPYD, IRAK2, MESD, XRN2, ADAM9, RYBP, TNPO1, SLC49A4, PCNP, ARHGAP25, RANBP2, ESCO1, ARHGEF7, SDC3, HLA-DPB1, ERBIN, C3AR1, TNFAIP3, KCTD12, ANKDD1A, PHF8, SESN1, CALM3, FUCA1, NUPR1, PLEKHB2, UBE2N, SOS2, RIF1, S100A10, LRP1, H3-3B, RUVBL1, IRF2BP2, UBE2R2, RABGAP1L, NHERF1, TMEM223, DAPP1, ATP13A3, CREG1, STK17B, GPR160, MMP9, RLF, CTNND1, BORCS5, OXSR1, TNFSF12, PHF20, MBD1, TRPM7, GOLGA7, TM4SF19, TMBIM4, ACYP2, EFR3A, MAP2K4, TYROBP, NADK, LENG9, SLC71A1, PTPRC, USP9X, MAP4K4, PABPC1, BBC3, NSUN3, PI4K2B, SLC9A1, MTX1, WAC, CCL20, CPM, MBTPS1, COP1, SGPP1, ADNP, BCL11B, EPS8, BRAF, USP15, MAP1LC3A, ARMC2, SRSF6, FAR1, MYDGF, HTT, GLIPR1, USP22, PUM2, DNAJC1, ATXN1, VPS29, MARCKS, MBP, RIGI, CD151, PI4KA, ATP2B1, KLHL24, ID2, PDGFC, MBD2, FCGR3B, MT1M, GRN, SLC43A2, ITSN1, UBE2Q2, CHST15, ABHD13, NMB, IFIT5, NDUFS5, TMEM170B, ETV3, OSBPL10, KDM5A, RPS6KA3, RPL35A, WDFY3, ZBTB21, PHYKPL, BANK1, MPP7, SHOC2, RPS15, GLO1, ATF2, SLC9A7, ADAM28, TFDP1, NRIP1, CHD1, APOE, HSPA1B, METTL9, UBE2H, PHTF2, IPMK, RAD21, NUCB1, UTY, OTUD4, SLC71A2, SLC25A53, RMND5A, ARFGAP3, ENO1, CORO1A, RGS21, ADK, NFIA, RAB11A, C8orf76, PPP4R3A, GMFG, COX6B1, DDX6, SLA, DUSP1, UBE2E1, RASA2, DENND4C, NR3C1, CALR, RAB13, SKAP2, CEP95, RND3, CEMIP2, SFMBT1, MED30, DCTN4, NRP1, EXOC6B, PLEKHM2, TMCC1, SBDS, STYXL1, TPRG1, PPP1R12A, CUL3, WDR74, DDX3Y, NLRP1, GDF15, RBMS1, CHST11, CLASP2, DENND5B, HIP1, TLN1, NFKBIZ, CTSV, TIPARP, NUP88, SNRK, VPS13D, SLC1A3, RLIM, NAMPT, MECP2, CUL1, ELOVL5, TLE1, CYB5A, NUMB, TNIP1, HDAC2, OPA1, DNAJC5, DDX17, MSI2, KDM5B, GOLM2, MT2A, GNA12, ME3, CDC27, UBE2E2, PSME3IP1, MRNIP, BTG1, UBL3, GRK2, SBF2, CSF2RA, DOT1L, MXD1, PSME4, RRP15, DSC2, LRCH1, MBOAT7, CSF3R, RPL5, PPP6R3, GSTP1, FOXO1, CERS6, HIF1A, TRPS1, CSGALNACT1, ETF1, FURIN, FRYL, FMNL1, CAMK1D, LYN, ITPKB, SCCPDH, TFEB, DOCK5, ATP5MC3, MAPK6, RAPGEF1, ARRB1, SLC9A8, SOCS1, PLCG2, PNPLA2, NUP98, MAPKAPK3, NENF, MEF2D, ARRDC3, ARHGAP18, PACS1, CST7, KDM3A, NFAT5, VPS37B, SAMSN1, MRPS11, NEDD9, EEIG2, APPL1, IKZF1, WDR48, YBX1, NABP1, MCTP1, USP47, ADAM19, PTPN1, ATAD2B, HAMP, TMEM154, UXT, COX4I1, HMOX1, SYK, PDE7A, SLC45A4, SCPEP1, ASAP1, S100A8, CSDE1, HSD17B11, AZIN1, ZNF791, TMCC3, RER1, CCL2, GADD45G, ZNF331, PLSCR1, GIMAP4, LPCAT1, GGCT, CTNNB1, NDST2, CBFB, BICRAL, REPS2, RPL35, CFL1, HSP90AA1, ZFAND6, PGAM1, ANK3, SLC16A10, SRSF5, IRAK3, PAFAH1B2, ST3GAL2, MMP7, MT-CO1, PRKAG2, TMED9, RSAD2, SH3KBP1, PITPNA, UPF3A, SEC62, EIF1, WHAMM, MDM4, KYNU, EP300, IKBIP, NAPB, NFXL1, MICAL3, ACP5, UQCRH, STX5, AGTPBP1, TYMP, UBR4, ALOX5AP, ITGAX, CYTH1, R3HCC1L, SPG21, CHCHD10, APPL2, GTF2E2, TIAM1, LGMN, ANKRD13A, SIAH1, POGZ, BRWD1, PSENEN, IQGAP1, TGFBR1, MAPK1, GALNT2, HIPK3, ARHGEF12, OSBPL8, PPP4R2, EIF4G3, STAT4, TRMT112, YBX3, NPHS1, B3GNT2, TXNIP, PROK2, PHF1, HSPH1, AP3M2, SH2B3, CHD7, USP24, CBLB, MT1G, EMB, FAM174A, TRIM8, STT3B, VNN2, HERC5, MRC1, ATP11A, RNF138, PDE4B, CHMP1B, B2M, ATP6V1A, AVL9, RUNX1, RPS12, KIAA0232, ARID4B, NAA20, STAT3, UBE3A, BRI3, SRGAP2C, TMEM176B, SKIL, PTPRM, ARB2A, NFKBIA, DLST, EIF4B, MICU2, CES1, ECPAS, MGAT1, PRRC2B, GNG7, MAP3K20, GCHFR, LYSET, SP3, KLHL5, ZCCHC2, SLC66A2, LST1, DLG1, CD55, CXXC5, WWOX, XPO6, IL18R1, SPATS2, MB21D2, JARID2, UBE2D1, WDR20, SUGT1, PKM, FGR, MS4A6A, SELENOW, VPS13A, REPS1, CCL7, GOLGA4, AGO1, PIAS1, CCL18, CHIC2, FAM13B, LRBA, IFI44, CSGALNACT2, ATP11C, XAF1, ZNF267, RAD23B, IPO9, ARMC8, SQSTM1, PID1, IPO5, RB1CC1, ATP11B, DNAJC7, RICTOR, SMARCC1, HAPSTR1, LIMD2, ZNF207, HLA-DRB5, YAF2, SERPINB1, SLC4A7, TNRC6A, SLC25A13, LGALS2, RCOR1, RNF149, PIM3, NONO, TJP2, SVIL, SERTAD2, PNPLA8, GBP2, ANAPC16, ATP6V0A1, GNAQ, AHCYL2, EMP1, JMJD1C, TOX4, RAB1A, GPCPD1, PLIN2, ANKRD36C, TREM2, LUC7L2, NCOA1, RPL7A, RAF1, PRDX1, RFLNB, DACH1, RRP12, BRWD3, NDUFA13, RBM4, ZHX2, ABCB7, SESN3, FNBP4, IFI44L, RAB11FIP1, PPP1R3B, MT-ND3, DCP2, PSMB6, EZR, GSTO1, FAM8A1, AP3S1, ARHGAP30, FUCA2, AAK1, SERF2, LRPAP1, UBN2, CDC123, FOXP1, USP6NL, PITPNC1, TTLL5, DENND1A, ELMO1, SS18, UBQLN1, EPB41L1, ST6GALNAC3, FPR2, TLK2, TMEM131L, MRPS12, UBR2, YPEL3, PTP4A2, TSPO, HNRNPH1, SSU72, VTI1A, ICAM1, IQSEC1, BHLHE41, MRPL41, NBN, IPCEF1, EPC1, ZBTB20, MT-ATP8, IFT25, CAMTA1, S100P, GALE, SUDS3, SH3BP5, NCF1, RPS26, RNF144B, SLC1A5, CDKN2D, CHLSN, EPB41L3, RPLP2, ZFP36, FIG4, N4BP1, PLXDC2, VAMP8, PADI4, MTMR3, FYN, SSH2, AREL1, FYB1, PPM1L, VAV3, SNX9, CYTIP, KIF1B, STRAP, ERLEC1, ZNFX1, SEC14L1, RNF24, E2F3, BNIP3L, CRYBG3, EAPP, NPC2, PARP8, VSIG4, MERTK, ST8SIA4, KCTD20, AGPAT2, VCAM1, ACSL4, MBNL1, CD247, ZBTB43, MAN2A1, PDS5B, FOLR2, TFRC, SLMAP, CD44, MYH9, BRD1, PIK3CA, CCDC85B, DHX36, TUBB2A, RIPOR2, DYSF, LPIN2, TBC1D23, SETD3, SEMA4A, SMPDL3A, CSNK1G3, TUBB3, POU2F1, HNRNPU, PIK3CG, ATG4B, SYAP1, HK2, PIK3IP1, RTN3, SLC23A2, KPNA1, ZBTB16, CEP164, UBA6, MARCO, BCL6, HSP90AB1, ZNF394, TMEM219, RFX2, NFE2L2, TUBA4A, POR, CDC42SE1, FNDC3B, SLC38A6, EXOSC3, RPS27, ECHDC3, STAG1, CD83, CNOT8, SSR3, RNF213, NFIL3, RAP1B, CAMK1, LAMP2, CCRL2, KHDRBS2, IL1RAP, SETD2, GNB1, ADAM8, ST3GAL5, RB1, PSMB9, SCAMP1, ZMYM2, WDFY1, RNGTT, FADS1, FCAR, UBAP1, SLC25A51, RAB7B, SFMBT2, SP140, PARP14, POLD4, INPP4B, CUX1, PTPRE, GIPC1, PTK2, RPL28, ZEB1, KLHL2, SRBD1, NUP210L, HS3ST3B1, COX7C, GNB5, THBD, SULF2, CALCOCO2, SH3BP2, EIF3E, ME1, NIN, CD7, SELENOK, ARL4D, SDS, DGKD, CLEC7A, DAB2, NUP153, FRY, CCNH, TES, MTSS1, UBAC2, HBP1, UBXN7, CFLAR, HLA-F, PLEKHA2, CYTH4, RNF19A, UBE2B, DNAJC3, KDM7A, INPP5A, RALGAPA2, PLEKHG1, NCKAP5, BCAP31, EVI2A, SNW1, TP53INP2, EXOC2, UBB, CD52, FCGR2A, CD81, RGL4, STK38, MGST3, SEC16A, REV3L, MLEC, PPIF, C11orf96, ANKHD1, SHPRH, HIPK1, HSPA8, H2AX, UBXN2B, SKI, USP25, UQCRQ, MT1F, PREX1, MCRIP2, GPAT3, IQGAP2, SUZ12, PABPN1, GPR183, HBA2, NACC2, TMEM164, IGSF6, RASSF3, SLC10A3, CDC73, EIF4EBP1, PIK3CB, BIRC3, HLA-DQA2, GALNT7, TUBA1B, FAM133B, PPP2R2D, STK40, SCAF8, CDR2, CLK1, FAM107B, COLEC12, EML4, MAP4K3, MAP4K5, EEF2K, SLC25A36, RPL13, CISD2, NAA50, CD93, ZNF516, PLAA, P2RX4, COPE, RERE, ARL5B, CD9, SARAF, CLTA, NUBP1, MGMT, ATP2C1, IFI30, CCSER2, CARMIL1, KIF5B, GTF2I, PSPC1, MAGT1, MCF2L2, IDH1, DST, ZBP1, COX7A2, CREB1, SPOPL, ATF6, EPAS1, ARIH2, FCHSD2, ZNF654, ETS2, RPS4Y1, CEP170, ITCH, ALDH1A2, TESK2, TLR4, STRBP, UBASH3B, FNBP1, MFN1, MGRN1, AEBP2, PSAP, CLASP1, GPATCH8, CLIC1, DIAPH2, SAXO1, RASSF4, RCSD1, GOLPH3, VEZF1, ZRANB1, ANO6, YWHAZ, RPL12, TBL1XR1, PEX14, PLAC8, ARID3A, WDR45B, CD63, UBE2D3, KRAS, GCA, NUAK2, VAMP2, TANK, VSIR, DENND1B, CDK13, DYNLL1, CD82, PATL1, PSMA7, CISD3, PHIP, ADCY3, ZBTB4, RRAGA, THRA, KLF10, EEPD1, MALT1, DDR2, HLA-E, BBLN, MED13L, WDR91, PIKFYVE, DAPK3, HLA-DRA, ATL2, PPFIA1, ANTXR2, RPS6KC1, BAG3, RPAP3, PDK3, CNOT2, GABPB1, ZCCHC7, CARD16, IFNAR2, ST6GAL1, RRAS2, MON2, SPPL2A, SEMA4B, NF1, TMEM208, CD5L, CSRNP1, HMGB2, NCAPG2, MKNK2, HNRNPM, EHD1, ARGLU1, PNISR, ENTPD1, PIK3C2A, SNTB2, ARL4C, SHKBP1, SLC7A1, SAMD8, PPCDC, SLC30A7, ECE1, CNOT4, EIF4E3, PPP4C, TXN2, HLA-DPA1, ZNF292, BIRC2, H2AC6, FAM76B, ZNF385A, IL1B, TRA2A, DCAF8, GSN, TMUB2, PPIB, ABCC1, NBR1, CAMK4, CLTC, ARHGAP5, PLCB1, ACAP2, AGO4, VIM, MAPK8, TNFSF13, SAMD4B, RPS3, SULT1A1, SIRPA, PBDC1, PDIA6, ZC3HAV1, ARHGAP26, BLVRB, TRIM38, MAML3, PLCL2, MAP3K7, MCL1, CRIP1, FLOT1, GALNT1, CLN8, SENP6, PIK3R1, DUSP11, VAV2, NINJ1, CDK17, IGFBP2, IDI1, MRPL52, RIPK2, DECR1, TAB2, MEF2A, OGA, RAB31, SEC24C, LBR, NR4A3, PHF21A, BTAF1, TRIM22, TANGO2, UST, PLA2G15, HBA1, EPHX1, LMBRD1, SIAH2, FOLR3, MT-CO2, SLC16A7, CREBRF, FAM3C, TVP23C, SETD5, SCAF4, PMEPA1, FGD3, CASP4, WASF2, CD274, ULK1, TXNDC17, ARF6, CDC42SE2, NCOA3, CCDC152, TLE4, PFN1, ARSG, CAPZA2, COX5B, FAM120A, ZNF622, RNF19B, PELI1, ITM2B, OSTF1, NAAA, SLC8A1, MAPKAPK2, HNRNPK, UVRAG, RO60, PPP1CB, CCDC6, KMT2E, DOCK11, CD53, PAN3, TNF, ERC1, RAB21, TRAF3, ZDHHC7, PIM2, PDPK1, FOSB, LGALS12, CREM, ITGAL, MIDN, PLD3, PHF12, TRNAU1AP, GNB4, ZFAND5, CSTA, RPRD1B, GRK5, RNF13, RNF111, SLC9A9, OTUD5, CYP4F3, TCF7L2, ETS1, PAM, PILRA, HRH1, TBC1D8, STK4, HSP90B1, DCTPP1, RREB1, HIVEP2, GABARAPL1, RIOK3, IFRD1, CLEC12A, RAB42, NR4A1, CHKA, RAPGEF2, SESTD1, ARID2, EHD4, EEF1B2, GCC2, RPL34, SLC39A11, CMC2, ANP32A, EBF1, ABCG1, CD2BP2, QTMAN, PCBP2, ZZEF1, ZSWIM6, MTMR6, TAF2, NOCT, PIK3R5, ADIPOR1, AP1S2, RPL23A, RCC2, PEAK1, SRPK2, PTPN12, LMTK2, SLC25A37, CYBA, NDUFAF8, HNRNPL, TACC1, S100A11, OSBPL9, GYS1, TAPT1, S100A9, CXCL8, BTBD9, TMEM131, DISC1, ANKRD11, SRGAP2, MAP3K8, GRK3, HES4, RAB3IP, PSEN1, CIRBP, NEK7, KCNQ5, PPP3CA, TNFRSF1B, CD58, ENTPD4, SLC2A3, DMXL2, RAD23A, UPP1, RHOG, CSF1, GLRX, ACSL1, PXK, RPLP1, NDUFA9, NEK6, LPAR6, TUBB4B, DHDH, RGS2, KHDC4, SERPINB9, CNPPD1, HECA, U2SURP, STON2, CDK14, SMAP2, SUPT6H, CD163, SUPT5H, ZNF10, TULP2, SSH1, SLC22A15, COX17, RBM26, AGO2, ATG2A, RAPH1, SCLT1, TAGAP, PTEN, CAPZB, C1orf162, NCLN, NIPA2, ELF2, SELENOS, AHR, RNF130, IFITM3, DOCK10, PCYT1A, LCP1, PDK1, DIAPH1, USP4, ITGA4, PACSIN2, NET1, TC2N, WDFY2, CARD19, ITPRID2, IL10RA, CST3, SEC23A, LRMDA, STAU1, PPA1, NOTCH1, WTAP, NME1, TM9SF2, MIER1, CAPZA1, CSTB, ANKUB1, PDE3B, RPL23, AUTS2, EVI5, TXN, RPL8, RPL41, APOBEC3A, TGM2, RHOU, TIMM8B, SETBP1, TGFBR2, SLC30A1, MLF2, DDX3X, WASHC4, PRKCA, INTS6, RAB5IF, APIP, USP31, PXN, ZNF655, TNFAIP6, CPNE8, MBTD1, LGALS9, REL, ZDHHC18, CCSER1, PSME3, SMURF1, ARHGAP24, CXCL12, MYO5A, C2CD3, RUNX2, MYCBP2, SNAPC1, COX5A, RPS18, USP12, BOD1L1, IL18RAP, UQCR10, CMIP, N4BP2L2, SORL1, TUBB, USP7, RXRA, RASSF2, MYL6, SCN1B, RALGPS2, BRD2, GINM1, RFFL, PARP15, KANSL1, CYRIA, LSP1, TIGAR, INPP5D, UBE2D2, COX6A1, PCBP1, ARL8B, SLC9D1, HS3ST2, SIPA1L1, INSIG1, SEPHS2, UBP1, COPA, RSL24D1, ZNF644, PICALM, VAC14, UBALD2, CTSH, RPRD1A, CACUL1, RHOH, EIF2S2, THUMPD1, CNIH1, ALKBH7, GPX4, CKLF, MTA3, SNX13, LRRFIP1, PLXNC1, EIF3F, SWAP70, KCMF1, APC, COTL1, DOCK9, KMT2C, RNH1, RBM47, ITSN2, ARLN, MMP8, ZNF106, PDCD4, CLIC4, PTBP3, AFF1, HMGN1, ARFGEF1, EIF2B3, ARAP1, CTBP1, ARID4A, RHBDD2, CMTM2, SPP1, ADAR, PDK4, FAM117A, KAT2B, CTSS, DENND5A, JADE3, RNF145, SWT1, ADD1, SLCO3A1, PCGF5, SMYD3, HLA-B, CHP1, CCDC88C, HDAC4, KLF4, HLA-DRB1, UBR5, CDC14A, FBXO33, FNTA, TTC28, FXR1, CAMKK2, GALNT3, CPEB2, VCL, SYS1, FAM91A1, MAP3K1, TAF7, B4GALT5, USP8, UBA2, EIF4A3, GUF1, FAM169A, GPBP1L1, ACOT13, PPP2R2A, LATS2, CMTM6, RNASET2, MYL12A, TNRC6C, ARID1A, CFD, MT1X, PAPOLA, NCEH1, SH3BGRL3, MT-ATP6, ACOT2, CYFIP2, FGFR1OP2, ANAPC11, SLC22A23, HSPA1A, USPL1, ISOC2, RPSA, FOSL2, HNRNPH3, RACK1, KLF3, KLF7, YY1AP1, LENG8, NLRP3, CRYBG1, RBP4, GLUL, RCAN1, ETV6, PPARD, CNTRL, VPS8, MKRN1, GABARAPL2, CTSD, MAPK8IP3, FABP5, TBC1D7, JMY, ACTG1, MGAT5, KLF12, BCL2, SUMO1, CCNL1, ORAI1, RMDN3, AKAP13, IFIT2, ASAH1, PTPN21, LGALS1, FPR1, COL19A1, AHNAK, TPMT, NCOR2, PDE4A, CAST, AMPD3, TOB1, AP1G1, EIF2S3, PARP4, CLEC2B, DDHD2, VCAN, APH1A, BCAS3, MS4A1, RNF166, DBI, CTSL, ARAP2, FOXN2, CLEC4E, INSIG2, STK38L, PIP4K2A, DDT, MNDA, IL15, FBP1, ZMIZ1, ATP1B3, TMEM192, PRP4K, MTCH1, SKAP1, PRKDC, CREB5, PTGR1, PCBP3, LITAF, RAB8B, SUB1, STK17A, RC3H1, BTD, CLPP, ELL, HDAC9, DENND3, METRNL, AKT3, VEGFA, KLF6, ALPK1, RC3H2, RPL32, MYSM1, RIN2, LEPROTL1, SEC24A, TPP1, CHUK, ITGAV, CAPG, RPS28, YTHDF3, EXT1, ANXA2, AFF4, TSG101, SYTL3, ABR, H2AZ1, ABLIM1, ROCK1, KIAA0930, TOP2B, ZBTB7A, CD302, CEP85L, BRK1, FBXO11, MS4A4A, SMCHD1, GPBP1, LONRF1, CCNI, STX11, ATIC, SRGAP2B, TAMALIN, ABCC3, TTYH3, MTMR4, P2RY8, SRC, TENT2, EPB41, SERINC1, KPNA4, CGGBP1, TSPAN4, STAC, C1orf56, GLS, GNA13, CELF2, RILPL2, EPN2, CTSC, ZDHHC20, IFNAR1, FCER1G, COX7B, ARRB2, AIP, AFTPH, KANSL1L, IFITM1, PSTPIP2, ABRACL, ARID5A, PGLYRP1, CD99, SSBP3, GIGYF2, TBC1D9, DNMBP, PHACTR1, NUP58, CHD4, NOP10, ATP8B4, LPGAT1, FBXL5, FGD4, ATP6V0B, CMSS1, PIK3C3, RPS14, EPS15, SEPTIN2, CYLD, ZFP36L1, LPP, BHLHE40, INPP4A, PDE4D, EPHB1, BLTP1, TRA2B, FIS1, CCL3L1, ARHGAP35, GLA, TCF7, CALHM6, FBXW7, SLC16A3, DENND4A, STAT5B, LIMK2, BIRC6, MAP3K2, TECPR2, NOD2, PTBP2, BRD4, HLA-DQA1, EEF1A1, TMX4, ATP6AP2, MYLIP, ATP6V1F, JAK1, IDS, NDEL1, TMEM65, LPL, CEP120, SRPK1, NPAT, DENND11, AKR1B1, PPP3CC, RBM5, ADPRS, MANBA, PNRC1, NCOA2, PTPN2, SATB1, TMEM245, CSNK1A1, MRPS34, KLHL6, DDIT4, IFT20, RELB, SCAND1, DOCK2, UFM1, FILIP1L, SUMO2, AGO3, ATOSA, MAN2A2, C9orf72, ZC3H13, RNF11, MKLN1, SDCBP, ZNF326, PEX11G, TBK1, ABHD2, UTRN, CPD, TIMD4, HERC1, GAB2, PER1, TBL1X, RIT1, PELI2, AURKAIP1, RAB30, JAZF1, SNX25, CMAS, TMSB4X, RNF38, USF3, FN1, ERO1A, CHI3L1, KCNJ15, IER3, TAX1BP1, AQP9, MCEMP1, OXR1, JKAMP, IFNGR1, TUT4, PPP1R18, RASA3, PLOD3, RGS1, HERPUD1, TNFRSF10D, ZFAND3, PLEK, RETN, RALGAPA1, MED13, R3HDM4, PRKCQ, TMED3, BLTP3B, MEGF9, GAPDH, FBXO34, ETFB, SGMS1, RP2, RALY, ARID1B, GNG2, LTF, ANXA5, SGK3, HEXB, RGS10, EEIG1, PRMT9, ERGIC1, NFE2L3, HMGN2, CHMP4B, RGS18, BAZ2A, AFF3, KBTBD2, ZEB2, RHOQ, UBE2W, NT5C2, TMEM147, TET3, SF1, CREBBP, DOCK3, PPHLN1, SNRPF, SRGN, MAX, RAP2C, CCL23, USP32, TAF1, NPEPPS, STAG2, TLR2, SERINC3, PPP2R5A, HMGA1, CDC42EP3, FRMD4A, MPEG1, BCL2A1, TRAF3IP3, RAB26, FCN1, MAP2K3, MT-CO3, CFP, PFKFB3, SLC48A1, BSCL2, NRF1, AKNA, PRPF39, DSCAM, PCNX1, RPS29, LYZ, SIN3A, FKBP5, ZRANB2, AGFG1, CCDC91, XYLT1, TYK2, IL6R, PRKAR1A, AHCTF1, SELL, S100A12, TCF4, MEF2C, CCT6A, USP3, PRDM1, MRPS7, AP3B1, FOS, KDM6B, SLC44A2, LGALS3, HIVEP1, FBXL4, ADGRE2, LNPEP, CAPN7, CD69, PSME1, CALM2, RASSF5, RPL17, CEBPB, EEF1D, IL4R, ADGRG3, NR4A2, CTSZ, SMC5, JUNB, KAT6A, STIM2, ABCA1, TFEC, ZFHX3, NCOR1, ZNRF2, ARPC5, LAMTOR2, ZNF431, MT1E, TRANK1, HYCC1, VPS4B, PKN2, STK24, GATAD2B, SIN3B, NSMAF, ADM, NME2, MT-ND6, CTBP2, TPST1, ARG1, FARP2, STXBP3, ANKRD12, ATP2A3, UCHL1, CD37, DOCK8, IFITM2, RCOR3, PTPRJ, ASMTL, FGL2, PCED1B, WWP2, POM121, TNFAIP8, RPL4, NDUFB8, PPDPF, DUSP2, PPP3R1, GTF2H5, VAMP5, NDUFA2, SDF2L1, MME, TOP1, SFT2D2, ILKAP, ADORA2A, WDR26, CNOT6L, CCNK, SMAD3, KDM6A, JUN, CCND3, PLEKHO1, CARD11, C1QB, OGT, SURF2, RAN, SENP5, PHC3, GCH1, KDM3B, MAP2K1, IST1, CCL13, MAPK14, IGF1R, HSPB1, DDX5, CD4, SPAG9, CPVL, TNKS, DNAJB1, AKR1C3, PCMTD1, SYNJ1, RAB8A, ARHGAP15, UBC, LCN2, ARPC3, RPL27A, IL1R2, VAV1, CINP, SP100, AOAH, ISG15, PRPF40A, TMEM71, MYO9B, IL17RA, PDXK, EXOC4, PLEKHM1, FMR1, ITGB2, HNRNPA3, CRK, AKIRIN2, OSBPL2, HCLS1, ISG20, ZMAT3, LRRK2, NFKBID, PPP1R16B, ITGA5, RPLP0, MGST1, THOC7, GAK, TRIM26, CDK19, VPS13C, CA5B, UBAC1, ADSL, PHC2, PLTP, KIAA1217, TNRC6B, LMBR1, COMMD6, CXCL3, TIMP1, PUM1, IVNS1ABP, TPI1, PLEKHA6, AREG, TBXAS1, LARP4, GPNMB, PPP1R12B, VAT1, NSD1, JUND, SIK3, CCL21, MPZL3, RPS5, KLF2, PRKCB, RPL36AL, CD74, NARS1, TM9SF3, RBM39, ZMAT1, SAMHD1, TET2, ARIH1, PRDM2, EIF2AK2, PLPP3, APOC1, RPS13, COMMD5, RPL19, TMEM123, SNRPA1, CYP27A1, TP53INP1, POLR2E, LTA4H, HELZ, LIMK1, MCUB, ORMDL2, CKAP4, RAB27A, NAP1L1, HPCAL1, ESF1, TMEM26, MORC3, H3-3A, THEMIS2, FRMD4B, DAZAP2, DDX21, PIGG, TMEM140, PTGS2, LAPTM4A, GMNN, COX14, ZDHHC17, AIF1, EVI2B, PAK1, SELENOP, NAGLU, ATP6V0C, RPS8, IFIT3, GLT1D1, CR1, USP34, POLB, RABGEF1, BNIP2, AP2B1, FAU, SNX18, G0S2, SLC38A1, CDC37, AP2S1, RBFA, BACH2, TSC22D3, TPT1, LRRC23, RPL14, CTSA, LCOR, HLA-A, QKI, ASH1L, AAGAB, ZNF652, BASP1, FBXO7, CALM1, IRS2, PGS1, TENT4A, ADGRE5, ZC3H12D, RPS10, YWHAQ, ELF1, FOXN3, NIPBL, CUL5, SMAD2, EIF5A, GAS7, ARL15, LRRFIP2, FNDC3A, MAP3K21, DRAM2, LFNG, ANKRD44, DUSP6, TFPT, UHMK1, BCLAF1, RAPGEF6, ABI1, S100A6, OLR1, BBX, CHD2, PRKX, MYO1E, PLAAT4, TNFSF13B, ITPR1, TMBIM1, REEP5, RPL13A, ARPC1A, CYBB, RPL10, BCL3, GATAD2A, CPSF6, RARA, RPL3, SERTAD3, GADD45B, SLC40A1, YPEL5, ARID3B, SRSF4, PMP22, STARD4, MACO1, ATOX1, MRTFA, EIF4A1, STK10, SSBP2, IFNGR2, GGA2, SCFD1, CELF1, RASGEF1B, TNKS2, EAF1, PPM1A, PPM1B, C5AR1, SEC24B, POLR2B, SIGLEC5, RPS19, TCEAL4, PLAGL1, KLF9, RPS21, FOXO3, BAZ1A, RPS27L, HIPK2, PTAR1, NEMF, CDKAL1, EWSR1, APBB1IP, TPRA1, SSR4, KDM2A, TATDN2, IQCE, SUSD6, ELOB, SERP1, TOR1AIP1, ZFC3H1, RUBCNL, CXCR4, RELL1, ARRDC2
Column: 40364_2026_936_MOESM24_ESM.xlsx-巨噬CD163postive-Unnamed_0

Paper: PMC13330286 (part 2 of 4)
